Paper: PMC1533816
Gene lists read by software from the paper's tables and supplementary files (Rummagene). Names were converted to human gene symbols, whatever the organism studied; row order is not kept.

Column: 1745-6150-1-18.nxml--Unnamed_2; 1745-6150-1-18.nxml--Gene_Name
Caption: to +8%, except for the gene GI_4755127 probe 1, where we got 33% (Table **6**)  Comparison of the signal of first and second probe. Comparison of the probe 1 versus probe 2, nt and tr stand for "non-treated" and "treated," respectively and CV is the coefficient of variation. The ratio pr1/pr1&2 is the fold difference obtained using probe 1 only versus the fold difference obtained from the probe set; similarly for pr2/pr1&2. The last two columns give the absolute values of the difference of coefficient of variation. The minimum and maximum values in the last two rows were calculated excluding the gene GI_4755127, which shows abnormal behavior (printed in italics). Fourteen genes listed were obtained using the interval 0.8; 11 genes printed in bold are the genes, obtained for the interval 0.9*) Excluding the probe set GI_4755127HMOX1NQO1GADD45DDB2TFRCP21MGST1XPCCLK3TCP1ATF3G1P2CCL5CCL4
Genes (13): ATF3, CCL4, CCL5, CLK3, DDB2, GADD45A, HMOX1, ISG15, MGST1, NQO1, TCP1, TFRC, XPC

Column: 1745-6150-1-18-S9.doc-0-2
Caption: also compared our candidate genes with the genes selected by the Illumina custom method. **Additional file 9**  Additional file 9Supplemental Table S3, differentially expressed genes selected by the Illumina custom algorithm. Probe sets selected by the Illumina method. The table shows the gene name and function, mean intensity, coefficient of variation and Illumina differential score; value ± 20 corresponds to P = 0.01. Note that Illumina uses different normalization and, consequently, the mean intensities of Tables 3 and 4 do not agree. Bold print indicates the probe sets selected by the consecutive sampling method and coincidence test  Click here for file
Genes (29): ATF3, CCL4, CCL5, CCNB1, CDC37, CDK11A, CLK3, CYP1B1, DDB2, DYNLL1, EIF1AY, G6PD, GADD45A, HLA-DMB, HMOX1, ID3, ISG15, MGST1, MPG, MUTYH, NFKBIA, NQO1, PRKCB, RPA3, STIP1, TCP1, TFRC, UCP2, XPC
